Paper: PMC5951834
Source: Rummagene, which extracts columns of genes from supplementary tables. Genes are given as human symbols even where the study used another organism, and not in the table's order.

Column: 41598_2018_25900_MOESM2_ESM.xlsx-Common_mRNA_in_SGC-Unnamed_1
Caption: 1A. The top 4 DE miRNAs are shown in Fig. 1B (see Supplementary Table **S1**)  Supplementary Table S1
Genes (74): OPRPN, PSAT1, CDH19, PIAS2, CDCA7, SMC6, RPSA, E2F1, TMEM238, SCD, FZD6, LTF, RBBP4, MCM6, PRKDC, PDS5A, CENPU, MGME1, ATAD2, TCEAL2, TOP2B, NUSAP1, SACK1D, PKN2, TYMS, GTF3C5, TPX2, ELOVL6, DTL, CCT3, CDCP1, SMC2, TIMM21, SFRP1, GINS1, CD164, U2SURP, MCM4, SCGB2A2, OR1D2, SCGB2A1, TRAPPC6B, CILK1, KNTC1, B4GALT5, SMC4, CKS2, SUCO, FCHSD2, RARRES1, ECSCR, SLC71A2, CD46, SLC38A1, CSE1L, FAM91A1, ASPM, SMCHD1, CCNE2, PLBD1, GPR137B, SYCP2, DONSON, CDKN3, ESRP1, OGN, ZNF770, CYP4F22, H2BC5, CADM2, CYRIB, TMPO, PIP, SCN7A

Column: 41598_2018_25900_MOESM2_ESM.xlsx-Common_mRNA_in_SGC-Unnamed_2
Caption: 1A. The top 4 DE miRNAs are shown in Fig. 1B (see Supplementary Table **S1**)  Supplementary Table S1
Genes (80): SMC2, SLC38A1, MGME1, ATAD2, TMPO, TIMM21, MCM6, FCHSD2, CENPU, CKS2, SCD, PDS5A, CDCP1, SMC4, CYRIB, H2AC18, H2BC5, PIP, KNTC1, ELOVL6, ECSCR, E2F1, CCNE2, TYMS, RBBP4, CD46, HNRNPU, H2BC14, TPX2, SCGB2A2, SYCP2, LTF, SCGB2A1, B4GALT5, GPR137B, SLC71A2, CSE1L, PIAS2, SUCO, SCN7A, OGN, TOP2B, CDCA7, SFRP1, TRAPPC6B, CCT3, RARRES1, H2AC8, CADM2, ZNF770, CILK1, GINS1, ASPM, DONSON, SACK1D, PRKDC, PKN2, ESRP1, OPRPN, H4C14, OR2L8, RPSA, U2SURP, NUSAP1, TCEAL2, OR1D2, FAM91A1, SMC6, CDH19, CD164, CDKN3, PLBD1, GTF3C5, DTL, PSAT1, MCM4, SMCHD1, CYP4F22, FZD6, TMEM238

Column: 41598_2018_25900_MOESM2_ESM.xlsx-Nodular_specific_mRNA-Unnamed_2
Caption: 1A. The top 4 DE miRNAs are shown in Fig. 1B (see Supplementary Table **S1**)  Supplementary Table S1
Genes (166): EMCN, SFRP2, ADGRL4, AMZ2, ELOVL4, ABCA10, APOD, PPP1R3F, GOLGA8A, PARD6G, FAR2, SLC7A6OS, OR51G2, SYNE2, CSTA, TMPRSS11E, RBM34, MTX3, MYCT1, SPDYE6, GEM, CKMT1B, SLC28A3, NBPF14, S100A14, CFH, HSPB6, POTEH, RNF121, ATF7IP2, URI1, IGFBP5, ZNF133, C2CD4B, ENSA, ABI3BP, MT1A, ENOSF1, SLC2A1, MMP27, SFRP4, DNM1, MGP, CADM3, PRR19, FOXO1, OR1E2, ABCA8, LMOD1, MYO5C, GLMN, ZBTB16, CATSPER2, HOMER1, PCSK2, COL4A5, ARHGAP27, PLEKHA6, RNF217, PCP4L1, H2AC18, ASIP, KCNJ15, RAMP2, SPDYE8, CD2AP, SERPING1, LCE1F, LRIG1, COL14A1, FBXO27, HELLS, TARBP1, IFITM2, MTRF1L, NCOA3, MAB21L2, SLC44A5, LCE1A, GNG11, SETD1B, MRS2, A2M, PIK3R2, ZEB1, CDKN2B, MAG, CXCL14, IL20RA, IFITM1, DRD4, HSD17B2, GAL, MARK4, CLEC2B, PIK3R1, ABCA1, TFDP1, ZNF776, C19orf81, ELOVL3, EDNRA, LYST, PIK3C2G, POLE, SPARCL1, KDM5B, RADX, CLEC2A, MDM4, STEAP3, JAM2, MTURN, ELOVL1, CCN2, PPP1R3C, TCIM, SRCAP, SPPL2A, PRRX1, CHI3L2, PI16, SP1, CELSR2, CLCA2, RPL19, TIPIN, AWAT1, TTLL5, H4C2, OR10D3, DPT, IFITM3, TFAP2C, PIK3CB, RIMS2, NDRG2, FBXO30, VIM, LIFR, ACP6, LCE2B, TRPC4AP, PLA2G4F, NBPF10, SLIT3, GPI, COX20, IARS2, SLCO4C1, PRSS12, SMG5, CACNA1D, ETV6, TPD52L2, SMYD2, PKD2L1, KLRF2, CSAD, KHDC4, GAGE12J, INTS7, GTF2H5, TRO, COX7A1, AQP1

Column: 41598_2018_25900_MOESM2_ESM.xlsx-Pagetoid_specific_mRNA-Unnamed_1
Caption: 1A. The top 4 DE miRNAs are shown in Fig. 1B (see Supplementary Table **S1**)  Supplementary Table S1
Genes (375): TM9SF2, CFAP20, NDUFB10, CHTF8, PRRC2C, SMIM26, CENPE, HNRNPL, PARP14, HMCES, HERPUD1, USP16, EFTUD2, SUPT16H, RTN3, MIGA1, CCT5, PIK3CA, TMEM65, THRAP3, RIPK2, NUP205, SP4, RPS6KB1, NAA20, H2BC21, CCNB2, UBA2, ATR, KDM1A, PTPRC, TRA2B, DCPH1, DDX18, ENY2, MYO1D, HDAC2, ERRFI1, TPGS2, CCNB1, EIF2S1, MCUR1, MEGF6, AWAT2, ARL5B, REEP6, VMP1, H2AC13, NMI, RPAP2, TMEM230, PSMG2, UBR5, TAF2, GDAP2, SEC63, ARID2, HNRNPM, CYC1, PRCC, MARCHF5, HPS3, HNRNPR, LMAN1, VDAC3, SELENOI, KPNA6, PACRG, CTCF, NAA50, NUDT19, RBMS1, CD163, BCL2, NIF3L1, TXNL1, CNIH2, ABRACL, NUP160, GART, SPINT2, XPO1, POMK, ZNF267, ZNF12, CHMP4B, WDR43, GSK3B, CASP2, TMSB15A, DNAH17, CDK1, UBALD2, RANBP9, RNF11, YME1L1, ECPAS, BIRC3, BCAS2, LYVE1, GPSM2, PATL1, H1-0, RAB2A, FGFBP2, KCMF1, MCM7, SNX13, FUCA1, CDK17, CARMIL1, SMS, SMC3, DNAJB11, GPR34, TMTC3, NDC80, USP1, ATP6V1A, ACAA2, YIPF4, HNRNPK, SNRPB, MAIP1, AGO2, GLS, EPRS1, DCUN1D1, SMURF2, ITGA4, NDC1, TBC1D8, NDUFA6, PLK1, DNAJC13, ACTL6A, TMEM14A, FKBP4, CAPZA1, STAT1, DENND4A, UTP4, BAG3, LACRT, RBL1, GCLM, ATXN1, FIZ1, LITAF, TOP2A, RAD21, TMSB10, KPNB1, WEE1, PLTP, PPP1CC, WASHC4, DYNLT1, BCCIP, MPHOSPH6, IARS1, TRIM25, RCC2, MYSM1, MAL2, TSC22D2, APPBP2, STXBP3, VPS26A, SEH1L, EML4, SLC36A4, UBE2D1, LMNB1, CHMP5, ATP13A3, EVI2B, BAZ1A, H2AC21, ELOVL5, MELK, FAM117B, MRPS15, DENR, NTNG2, PTBP3, MEDAG, UBE2C, PPP4C, PRDX1, XPO6, DERL1, FBN1, LEPROTL1, DLGAP5, PRKCI, PABPC4, TOM1L1, MTPN, TFRC, RNF216, PI4K2B, ASF1A, NABP1, RNF19A, FERMT2, OR4A5, SRPK2, CLCC1, NIP7, MBD4, DAAM1, CUL1, TLCD3A, OMD, EIF2AK1, FAM171B, RAB7A, DHX9, ZNF724, CDC7, DAP3, CXCL10, CNOT11, MT3, IRF2BP2, CHRFAM7A, STIL, TUBB, EZH2, RCOR1, NPAT, CDC6, ILF2, C9, RFWD3, UBAP1, COG5, DEFB4A, NOL7, CXCR4, PDE7A, NCOA7, GNPNAT1, EFL1, SF3B3, CD44, RAVER2, DSC2, KIFC1, SNRPD1, DBI, PRDX3, MS4A7, ACSM6, UBE4B, NOP56, KPNA2, PSMD7, MAPK1IP1L, AQR, NOP10, COPB2, YARS1, C1QBP, F2RL2, METTL8, TAF1D, NT5C2, PRR11, HSPH1, KMT2C, DSN1, PUS7, SERPINB9, SRP72, RGS1, PRPF38A, BRIP1, GANAB, EIF5B, BUB3, RPF1, THRSP, GNPAT, PAK1IP1, CCT2, URB1, C1orf162, GMEB1, SMAP2, RBM4B, E2F3, DLAT, ME2, OFD1, TOP1, CHAF1A, PTK2, DEK, NOP58, POSTN, PCBP1, DUSP10, PHIP, ADAM10, SLC25A33, GZMK, STK26, SCAMP2, CNDP2, ST7, VPS4B, PTGES3, YBX1, CENPF, CLTC, DIP2B, HAUS1, TM4SF1, NHLRC2, CDC123, PIGK, HOOK1, H2AC6, SECISBP2L, TUT7, CASD1, AOAH, HMGXB4, NCAPG, PSMD8, SERBP1, ANAPC13, RPN1, HP1BP3, ORC5, CD69, YWHAQ, GBP5, TNPO3, RAB11A, FAM168A, GMPS, EFR3A, MAN1A2, PRELID3B, INTS4, PEX1, GARS1, RER1, NASP, TRIM64C, IFNAR1, DNAJA1, PARP4, NRDC, TFB2M, PSME4, RTRAF, LRRC8B, ANKIB1, SORT1, RALBP1, MYO5B, POU5F1, MYC, PSMD11, MED17, DYM, AKIRIN2, PTPN22, SINHCAF, CXCL9, BCL2L12

Column: 41598_2018_25900_MOESM2_ESM.xlsx-Pagetoid_specific_mRNA-Unnamed_2
Caption: 1A. The top 4 DE miRNAs are shown in Fig. 1B (see Supplementary Table **S1**)  Supplementary Table S1
Genes (387): TRIM64C, NT5C2, PDE7A, MYSM1, UBA2, PSMD8, PUS7, EFR3A, ACAA2, ATR, NIP7, DCUN1D1, ANAPC13, MPHOSPH6, CCNB1, MAL2, TAF2, DSN1, PSMD7, GZMK, CCNB2, NCOR2, H1-0, PRKCI, PSME4, CHRFAM7A, CHMP5, RAD21, OFD1, NCOA7, MS4A7, HNRNPK, CUL1, CD44, VPS26A, HERPUD1, TUBB, HP1BP3, RALBP1, PRDX1, SP4, SMAP2, XPO6, OR4A5, YIPF4, DERL1, CTCF, FGFBP2, DNAJC13, RBM4B, GSK3B, STIL, RPF1, TFRC, DLAT, MT3, TNPO3, LEPROTL1, TMEM230, C1QBP, DLGAP5, HNRNPM, CDC123, MYO5B, RANBP9, TRA2B, CASP2, TOP2A, NDUFA6, FAM117B, RBL1, TOP1, DAP3, H3C7, SCAMP2, USP1, CAPZA1, BCL2, SUPT16H, SF3B3, AWAT2, PRPF38A, REEP6, UBE4B, MYC, HNRNPL, ASF1A, F8A1, GART, UBE2C, FIZ1, CD163, VMP1, PPP1CC, IARS1, METTL8, LITAF, BAG3, NIF3L1, PSMB3, ILF2, ATP6V1A, WASHC4, DEFB4A, GCLM, PSMD11, ANKIB1, NCAPG, VPS4B, CLCC1, ZNF724, NASP, LRRC8B, DYNLT1, SELENOI, EIF5B, RFWD3, TSC22D2, ECPAS, LACRT, THRSP, EPPK1, SERPINB9, CDC7, CCL3L3, ST7, AOAH, SLC25A33, ACSM6, EFTUD2, KPNA6, TBC1D8, RGS1, NTNG2, POU5F1, XPO1, BCAS2, FUCA1, NABP1, GPSM2, BUB3, NOP58, ABRACL, GMEB1, NUDT19, DDX18, RNF19A, POMK, H2BC21, RAB11A, FERMT2, KDM1A, PTK2, COPB2, BCL2L12, RAVER2, LMAN1, AQR, GPR34, MAN1A2, PATL1, NDC80, GLS, CENPF, YME1L1, STXBP3, RTRAF, WEE1, DENR, HMCES, DSC2, PRR11, UTP4, MEGF6, ADAM10, ORC5, URB1, AGO2, RPAP2, MAPK1IP1L, NDC1, C1orf162, MEDAG, NOP10, DNAH17, CCT5, RBMS1, EVI2B, CARMIL1, PACRG, HSPH1, YBX1, PLK1, GNPNAT1, IER3IP1, EIF2AK1, CASD1, STAT1, MT-ATP6, SMC3, H4C13, RPS6KB1, DUSP10, H3C11, UBALD2, PIGK, APPBP2, MTPN, DNAJB11, HNRNPR, CFAP20, F2RL2, NOP56, NHLRC2, BIRC3, RCC2, SEH1L, HPS3, RNF216, DNAJA1, PTGES3, SMURF2, SNRPB, TMTC3, ARL5B, PIK3CA, GNPAT, FKBP4, GDAP2, ARID2, PCBP1, SINHCAF, HDAC2, MELK, RIPK2, TFB2M, PPP4C, SEC63, PLTP, SMIM26, USP16, KCMF1, H2AC21, THRAP3, GMPS, DHX9, MBD4, MCUR1, CLTC, WDR43, CNIH2, SNRPD1, PTPN22, CXCL10, SORT1, TLCD3A, MT-ND2, CHAF1A, PARP14, MIGA1, EZH2, ATP13A3, TM9SF2, NAA50, TMEM65, OMD, ATXN1, CHMP4B, NUP205, TMEM14A, DYM, TRIM25, MRPS15, DBI, CD69, UBAP1, HAUS1, RCOR1, PARP4, RAB7A, COG5, CCL5, YARS1, SRPK2, PRDX3, LYVE1, MED17, POSTN, GBP5, TAF1D, TPGS2, KPNB1, NDUFB10, RER1, LMNB1, EPRS1, BAZ1A, TOM1L1, CNOT11, CDK1, SRP72, NUP160, AKIRIN2, PSMG2, CCT2, PEX1, RTN3, YWHAQ, FAM168A, CXCL9, PRCC, ACTL6A, BCCIP, MCM7, SLC36A4, MYO1D, H2AC13, PTBP3, SNX13, MMP12, ME2, CNDP2, DCPH1, INTS4, RNF11, ZNF12, KPNA2, TIMM23, KMT2C, NOL7, DENND4A, PTPRC, RIMBP3B, E2F3, HMGXB4, NMI, SMS, CYC1, SERBP1, VDAC3, NAA20, BRIP1, IRF2BP2, RPN1, PRELID3B, EIF2S1, TMSB10, TM4SF1, KIFC1, CDC6, PAK1IP1, SPINT2, EML4, RAB2A, ELOVL5, NRDC, CENPE, FAM171B, TXNL1, CHTF8, IFNAR1, GANAB, PI4K2B, DEK, ENY2, CXCR4, C9, TMSB15A, PABPC4, ZNF267, ITGA4, AATF, ERRFI1, STK26, H2AC6, UBR5, HOOK1, DAAM1, UBE2D1, PRRC2C, TUT7, SECISBP2L, NPAT, PHIP, FBN1, DIP2B, CDK17
